Paper: PMC12289993
Gene lists read by software from the paper's tables and supplementary files (Rummagene). Names were converted to human gene symbols, whatever the organism studied; row order is not kept.

Column: 41598_2025_11990_MOESM1_ESM.pdf-1-Target
Genes (9): CCR7, CD19, CD27, CD4, CD8A, LAMP1, NCAM1, PTPRC, TNFRSF9
